Paper: PMC7910426
Gene lists read by software from the paper's tables and supplementary files (Rummagene). Names were converted to human gene symbols, whatever the organism studied; row order is not kept.

Column: 41419_2021_3515_MOESM6_ESM.xlsx-Sheet1-Unnamed_7
Caption: Supplementary Table3
Genes (76): ABRAXAS2 ANXA13 ARMC9 ATP2B4 ATP6V0E2 C1orf116 C1orf167 CAMK2N1 CAPG CCDC152 CCDC33 CDH4 CEP85 CERS6 CPEB4 CREB3L2 CRYGS CTPS1 DCAF5 DCTN4 DNAJC18 ECE1 EHHADH ERRFI1 ETF1 FAM13B FGF6 FSAF1 GPR45 GPR84 GRIP2 HEYL HNRNPCL1 IGIP KLHL36 MAPK1 MASP1 MISO1 MRPS28 MYO1B MYOZ3 NASP NLRC4 NR6A1 NRDC NSDHL OTUD5 PCYT1A PDAP1 PINK1 PLEKHA7 PPP1R2 PRDM2 PSMD2 RELL2 RPL39L RRAGC SCN7A SETMAR SFN SIM2 SLC30A6 SLC4A9 SPSB1 SYK TES TEX2 TGFBRAP1 THRAP3 TIMM17A TMEM26 UBXN7 UVRAG WNT4 XDH ZBTB17

Column: 41419_2021_3515_MOESM7_ESM.xlsx-Sheet1-Unnamed_7
Caption: Supplementary Table4
Genes (64): ADAM2 AKAP19 ALPK3 ANLN ASPM ATF2 ATOSA ATP5PF ATXN7 CCDC66 CCDC88A CDC42EP3 CHST10 CLYBL CTNNB1 DCT DENND2C EFR3B EGLN1 EIF2A EPAS1 GREB1 HAT1 HIBCH IAH1 INPP1 ITGA11 ITGBL1 KLF11 LMO7 LONRF2 LRPPRC MAP3K20 MAP3K9 METAP1D MFSD6 MOB4 NABP1 NEMP2 NFE2L2 NGF OSBPL6 PGAP1 PIAS1 PMS1 PNPT1 PPM1E PPP1R1C PTPRC RAPGEF4 RFTN2 SLC40A1 SLC8A1 SNTN SNX17 SOS1 STAT1 STK17B TMEFF2 TMEM182 TSNAX TTN ZFP36L2 ZNF513

Column: 41419_2021_3515_MOESM5_ESM.xlsx-Sheet1-Unnamed_7
Caption: Supplementary Table2
Genes (115): ACAD11 ACKR4 ADORA2A AIF1L ANK3 APCDD1L ARID5B ARVCF ATPSCKMT BACE2 CA8 CALCR CAMK2G CARS2 CBLL1 CCDC17 CCDC66 CCT2 CD226 CLNS1A CLVS1 CMTR2 CNST COA7 COL4A1 CTPS2 CTSL DAO EIF5A2 EPHA2 ERGIC1 EXOSC2 FAM184B FCHO2 FLI1 FOXR1 FRS2 FXYD2 GBA3 GDNF GMPS GPC5 GPR84 GTF3C5 HBP1 HIGD2B HMCES HMCN2 HOXC5 HSPB7 IGLL5 IL1RAP INSYN1 IQCH ITGA6 KIF23 LIMA1 LIMD1 LRRC31 MAP3K13 MAP3K20 MBD5 MCCC2 MED27 MX1 MYMK MYO18B MYOM1 NBPF1 NELFCD NLRX1 OLFML2A PADI3 PARP1 PBX3 PCDH1 PCP4 PDZK1 PHLDB1 PHLPP1 PIGN PLPP7 PLPPR1 POLR3B PRKAR2B PTPN9 PXDNL QDPR RAB20 RAPGEF4 RHOBTB1 SCML2 SEL1L3 SERPINB13 SERPINB5 SETX SEZ6L SLC3A1 SLC7A14 SOCS6 SPAG1 SRD5A1 SST ST18 SYPL1 TASOR TEX29 TMEM131L TMEM42 TMOD1 TRAF1 VIT XPO7 YPEL1 ZCCHC2

Column: 41419_2021_3515_MOESM8_ESM.xlsx-Sheet1-Unnamed_7
Caption: Supplementary Table5
Genes (46): ACCSL C1QTNF7 CCDC191 CDH11 CDKL4 COLEC10 CTSH CYRIB DCAF4L2 DET1 DNAJC6 FAH FAM110C FAM177B GREB1L GSDMC GZMH HS3ST2 IL18R1 LGR5 MAPK4 MED13L MN1 MRO NAALADL2 NEIL3 NRG3 NRP2 NSMCE2 PCM1 PITPNB PMFBP1 POU5F1B RNF170 SCAI SERPINB5 SERPINB7 SLC46A2 SYT6 TCERG1L TMEM178A TRPS1 VAMP3 VEGFC VTCN1 ZNF24
